Paper: PMC9575679
Source: Rummagene, which extracts columns of genes from supplementary tables. Genes are given as human symbols even where the study used another organism, and not in the table's order.

Column: Table9.xlsx-imm_GeneList-Symbol; Table14.XLSX-imm_GeneList-Symbol
Caption: Click here for additional data file
Genes (1375): A2M ABCC4 ACKR1 ACKR2 ACKR3 ACKR4 ACO1 ACTA1 ACTG1 ACVR1B ACVR1C ACVR2A ACVR2B ACVRL1 ADA2 ADAR ADCYAP1R1 ADIPOQ ADIPOR1 ADIPOR2 ADM ADM2 ADRB1 ADRB2 ADRM1 AEN AGER AGRP AGT AGTR1 AGTR2 AHNAK AIMP1 AKT1 AKT2 AKT3 ALB AMBN AMELX AMH AMHR2 ANGPT1 ANGPT4 ANGPTL1 ANGPTL2 ANGPTL3 ANGPTL4 ANGPTL5 ANGPTL6 ANGPTL7 ANOS1 ANXA6 AP3B1 APLN APLNR APOBEC3A APOBEC3C APOBEC3F APOBEC3G APOBEC3H APOD APOH APOM AQP9 AR ARAF AREG ARG2 ARRB1 ARTN AVP AVPR1A AVPR1B AVPR2 AZGP1 AZU1 B2M BACH2 BCL10 BCL3 BDNF BECN1 BID BIRC5 BLNK BMP1 BMP10 BMP15 BMP2 BMP3 BMP4 BMP5 BMP6 BMP7 BMP8A BMP8B BMPR1A BMPR1B BMPR2 BPHL BPI BPIFA1 BPIFA2 BPIFA3 BPIFB1 BPIFB2 BPIFB3 BPIFB4 BPIFB6 BPIFC BRAF BRD8 BST2 BTC BTK C3 C3AR1 C5 C5AR1 C5AR2 C8G CACYBP CALCA CALCB CALCR CALCRL CALR CAMP CANX CARD11 CASP3 CAT CBL CBLB CBLC CCK CCL1 CCL11 CCL13 CCL14 CCL15 CCL16 CCL17 CCL18 CCL19 CCL2 CCL20 CCL21 CCL22 CCL23 CCL24 CCL25 CCL26 CCL27 CCL28 CCL3 CCL3L1 CCL3L3 CCL4 CCL4L1 CCL4L2 CCL5 CCL7 CCL8 CCN1 CCN2 CCN3 CCR1 CCR10 CCR3 CCR4 CCR5 CCR6 CCR7 CCR8 CCR9 CCRL2 CD14 CD19 CD1A CD1B CD1C CD1D CD1E CD209 CD22 CD244 CD247 CD28 CD320 CD3D CD3E CD3G CD4 CD40 CD40LG CD48 CD70 CD72 CD74 CD79A CD79B CD81 CD86 CD8A CD8B CDC42 CDH1 CDK4 CDNF CELA1 CER1 CETP CGA CGB1 CGB2 CGB3 CGB5 CGB7 CGB8 CHGA CHGB CHIT1 CHP1 CHP2 CHUK CIITA CKLF CLCF1 CLDN4 CLEC11A CLEC4M CMA1 CMKLR1 CMTM1 CMTM2 CMTM3 CMTM4 CMTM5 CMTM6 CMTM7 CMTM8 CNTF CNTFR COLEC10 COLEC12 CORT CR2 CRABP1 CRABP2 CREB1 CRH CRHR1 CRHR2 CRIM1 CRIPTO CRIPTO3 CRLF1 CRLF2 CRLF3 CRP CSF1 CSF1R CSF2 CSF2RA CSF2RB CSF3 CSF3R CSH1 CSH2 CSHL1 CSK CSPG5 CSRP1 CST4 CTF1 CTLA4 CTSB CTSE CTSG CTSL CTSS CX3CL1 CX3CR1 CXCL1 CXCL10 CXCL11 CXCL12 CXCL13 CXCL14 CXCL16 CXCL17 CXCL2 CXCL3 CXCL5 CXCL6 CXCL8 CXCL9 CXCR1 CXCR2 CXCR3 CXCR4 CXCR5 CXCR6 CYBB CYLD CYSLTR1 CYSLTR2 DAXX DCD DCK DDX17 DEFA1 DEFA1B DEFA3 DEFA4 DEFA5 DEFA6 DEFB1 DEFB103A DEFB103B DEFB104A DEFB104B DEFB105A DEFB105B DEFB106A DEFB106B DEFB107A DEFB107B DEFB108B DEFB110 DEFB112 DEFB113 DEFB114 DEFB115 DEFB116 DEFB118 DEFB119 DEFB121 DEFB123 DEFB124 DEFB125 DEFB126 DEFB127 DEFB128 DEFB129 DEFB130A DEFB130B DEFB131A DEFB131B DEFB132 DEFB134 DEFB135 DEFB136 DEFB4A DEFB4B DES DHX58 DKK1 DLL4 DMBT1 DUOX1 DUOX2 EBI3 ECD ECPAS EDN1 EDN2 EDN3 EDNRA EDNRB EED EGF EGFR EIF2AK2 ELANE ELAVL1 ELN ENDOU ENG EPGN EPO EPOR EPPIN ERAP1 ERAP2 EREG ESM1 ESR1 ESR2 ESRRA ESRRB ESRRG F2R F2RL1 FABP12 FABP2 FABP3 FABP4 FABP5 FABP6 FABP7 FABP9 FAM3B FAM3C FAM3D FAS FASLG FCER1G FCGR2B FCGR3A FCGR3B FCGRT FCN2 FGA FGF1 FGF10 FGF11 FGF12 FGF13 FGF14 FGF16 FGF17 FGF18 FGF19 FGF2 FGF20 FGF21 FGF22 FGF23 FGF3 FGF4 FGF5 FGF6 FGF7 FGF8 FGF9 FGFR1 FGFR2 FGFR3 FGFR4 FGFRL1 FGR FIGNL2 FLT1 FLT3 FLT3LG FLT4 FOS FPR1 FPR2 FSHB FSHR FURIN FYN GAL GALP GALR2 GALR3 GAST GBP2 GCG GCGR GDF1 GDF10 GDF11 GDF15 GDF2 GDF3 GDF5 GDF6 GDF7 GDF9 GDNF GFAP GH1 GH2 GHR GHRH GHRHR GHRL GHSR GIP GIPR GKN1 GLP1R GLP2R GMFB GMFG GNAI1 GNLY GNRH1 GNRH2 GNRHR GPER1 GPHA2 GPHB5 GPI GPR17 GPR32 GPR33 GRAP2 GRB2 GREM1 GREM2 GRK2 GRN GRP GSK3B GUCA2A GZMB HAMP HBEGF HCK HCST HDAC1 HDGF HDGFL3 HFE HGF HJV HLA-A HLA-B HLA-C HLA-DMA HLA-DMB HLA-DOA HLA-DOB HLA-DPA1 HLA-DPB1 HLA-DQA1 HLA-DQA2 HLA-DQB1 HLA-DRA HLA-DRB1 HLA-DRB3 HLA-DRB4 HLA-DRB5 HLA-E HLA-F HLA-G HMGB1 HMOX1 HNF4A HNF4G HRAS HRG HSP90AA1 HSP90AB1 HSPA1A HSPA1B HSPA1L HSPA2 HSPA4 HSPA5 HSPA6 HSPA8 HTN1 HTN3 HTR1A HTR3A HTR3B HTR3C HTR3D HTR3E IAPP ICAM1 ICAM2 ICOS IDO1 IFI30 IFIH1 IFITM1 IFNA1 IFNA10 IFNA13 IFNA14 IFNA16 IFNA17 IFNA2 IFNA21 IFNA4 IFNA5 IFNA6 IFNA7 IFNA8 IFNAR1 IFNAR2 IFNB1 IFNE IFNG IFNGR1 IFNGR2 IFNK IFNL1 IFNL2 IFNL3 IFNLR1 IFNW1 IGF1 IGF1R IGF2 IGF2R IGH IGK IGL IKBKB IKBKE IKBKG IL10 IL10RA IL10RB IL11 IL11RA IL12A IL12B IL12RB1 IL12RB2 IL13 IL13RA1 IL13RA2 IL15 IL15RA IL16 IL17A IL17B IL17C IL17D IL17F IL17RA IL17RB IL17RC IL17RD IL17RE IL18 IL18R1 IL18RAP IL19 IL1A IL1B IL1R1 IL1R2 IL1RAP IL1RN IL2 IL20 IL20RA IL20RB IL21 IL21R IL22 IL22RA1 IL22RA2 IL23A IL23R IL24 IL25 IL26 IL27 IL27RA IL2RA IL2RB IL2RG IL3 IL31 IL31RA IL32 IL33 IL33R IL34 IL36A IL36B IL36G IL36R IL36RN IL37 IL38 IL3RA IL4 IL4R IL5 IL5RA IL6 IL6R IL6ST IL7 IL7R IL9 IL9R ILK INHA INHBA INHBB INHBC INHBE INPP5D INS INS-IGF2 INSL3 INSL4 INSL5 INSL6 INSR IREB2 IRF1 IRF3 IRF5 IRF7 IRF9 ISG15 ISG20 ISG20L2 ITGAL ITGAV ITGB2 ITK JAG1 JAG2 JAK1 JAK2 JUN JUND KCNH2 KDR KIR2DL1 KIR2DL2 KIR2DL3 KIR2DL4 KIR2DL5A KIR2DS1 KIR2DS3 KIR2DS4 KIR2DS5 KIR3DL1 KIR3DL2 KIR3DL3 KITLG KL KLKB1 KLRC1 KLRC2 KLRC3 KLRC4 KLRD1 KLRK1 KNG1 KRAS LACRT LALBA LANCL1 LAT LBP LCK LCN1 LCN10 LCN12 LCN15 LCN2 LCN6 LCN8 LCN9 LCNL1 LCP2 LEAP2 LECT2 LEFTY1 LEFTY2 LEP LEPR LGMN LGR4 LGR5 LGR6 LHB LHCGR LIF LIFR LILRB3 LIMS1 LMBR1 LMBR1L LOC102723407 LOC102724971 LPA LRP1 LRSAM1 LTA LTB LTB4R LTB4R2 LTBP1 LTBP2 LTBP3 LTBP4 LTBR LTF LYN LYZ MALT1 MANF MAP2K1 MAP2K2 MAP3K14 MAP3K8 MAPK1 MAPK14 MAPK3 MAPK8 MAPT MARCO MASP1 MASP2 MAVS MBL2 MC1R MC2R MC3R MC4R MCHR1 MCHR2 MDK MET MIA MICA MICB MIF MLN MLNR MMP12 MMP9 MPL MPO MR1 MSR1 MSTN MTNR1A MTNR1B MUC4 MUC5AC MX1 MX2 MYDGF NAMPT NCK1 NCK2 NCOR2 NCR1 NCR2 NCR3 NDP NDRG1 NEDD4 NENF NEO1 NFAT5 NFATC1 NFATC2 NFATC3 NFATC4 NFKB1 NFKBIA NFKBIB NFKBIE NFKBIZ NFYA NFYB NFYC NGF NGFR NLRX1 NMB NMBR NOD1 NOD2 NODAL NOS1 NOS2 NOX1 NOX3 NOX4 NOX5 NPFF NPPA NPPB NPPC NPR1 NPR3 NPY NR0B1 NR0B2 NR1D1 NR1D2 NR1H2 NR1H3 NR1H4 NR1I2 NR1I3 NR2C1 NR2C2 NR2E1 NR2E3 NR2F1 NR2F2 NR2F6 NR3C1 NR3C2 NR4A1 NR4A2 NR4A3 NR5A1 NR5A2 NR6A1 NRAS NRG1 NRG2 NRG3 NRG4 NRP1 NRP2 NRTN NTF3 NTF4 NTS NUDT6 OAS1 OASL OBP2A OBP2B OGFR OGN OLR1 OPRD1 OPRK1 OPRL1 OPRM1 ORM1 ORM2 OSGIN1 OSM OSMR OSTN OXT OXTR PAEP PAK1 PAK2 PAK3 PAK4 PAK5 PAK6 PCSK1 PCSK2 PDCD1 PDF PDGFA PDGFB PDGFC PDGFD PDGFRA PDGFRB PDGFRL PDIA2 PDIA3 PDK1 PDYN PENK PF4 PF4V1 PGC PGF PGLYRP1 PGLYRP2 PGLYRP3 PGLYRP4 PGR PGRMC2 PI15 PI3 PIK3CA PIK3CB PIK3CD PIK3CG PIK3R1 PIK3R2 PIK3R3 PIK3R5 PLA2G2A PLAAT4 PLAU PLAUR PLCG1 PLCG2 PLSCR1 PLTP PLXNA1 PLXNA2 PLXNA3 PLXNA4 PLXNB1 PLXNB2 PLXNB3 PLXNC1 PLXND1 PMCH PML PMP2 PNOC POMC PPARA PPARD PPARG PPBP PPIA PPP3CA PPP3CB PPP3CC PPP3R1 PPP3R2 PPP4C PPY PRDX1 PRDX2 PRF1 PRKCA PRKCB PRKCG PRKCQ PRL PRLH PRLHR PRLR PROC PROCR PROK1 PROK2 PRTN3 PSMB8 PSMC1 PSMC2 PSMC3 PSMC4 PSMC5 PSMC6 PSMD1 PSMD10 PSMD11 PSMD13 PSMD14 PSMD2 PSMD3 PSMD4 PSMD5 PSMD6 PSMD7 PSMD8 PSME1 PSME2 PSME3 PSPN PTAFR PTGDR PTGDR2 PTGDS PTGER1 PTGER2 PTGER3 PTGER4 PTGFR PTGS2 PTH PTH1R PTH2 PTH2R PTHLH PTK2 PTK2B PTN PTPN11 PTPN6 PTPRC PTX3 PYY QRFP R3HDML RABEP1 RABEP2 RAC1 RAC2 RAC3 RAET1E RAET1G RAET1L RAF1 RARA RARB RARG RASGRP1 RASGRP3 RBP1 RBP2 RBP4 RBP5 RBP7 REG1A REG3G RELA RELB RETN RETNLB RFX5 RFXANK RFXAP RHOA RIGI RLN1 RLN2 RLN3 RNASE2 RNASE3 RNASE7 RNASEL ROBO1 ROBO2 ROBO3 RORA RORB RORC RSAD2 RXFP1 RXFP2 RXFP3 RXRA RXRB RXRG S100A1 S100A10 S100A11 S100A12 S100A13 S100A14 S100A16 S100A2 S100A3 S100A5 S100A6 S100A7 S100A7A S100A8 S100A9 S100B S100G S100P S100Z S1PR1 S1PR2 SAA1 SAA2 SBDS SCG2 SCGB3A1 SCT SCTR SDC1 SDC2 SDC3 SDC4 SECTM1 SEM1 SEMA3A SEMA3B SEMA3C SEMA3D SEMA3E SEMA3F SEMA3G SEMA4A SEMA4B SEMA4C SEMA4D SEMA4F SEMA4G SEMA5A SEMA5B SEMA6A SEMA6B SEMA6C SEMA6D SEMA7A SEMG1 SEMG2 SEPTIN7 SERPINA3 SERPIND1 SFTPA1 SFTPA2 SFTPD SH2D1A SH2D1B SH3BP2 SHC1 SHC2 SHC3 SHC4 SKIC2 SLC10A2 SLC11A1 SLC22A17 SLC29A3 SLC40A1 SLIT1 SLIT2 SLPI SLURP1 SOCS1 SOCS3 SOD1 SORT1 SOS1 SOS2 SP1 SPAG11A SPAG11B SPINK5 SPP1 SRC SST SSTR1 SSTR2 SSTR5 STAB2 STAT1 STAT3 STC1 STC2 STING1 SYK SYTL1 TAC1 TACR1 TAFA1 TAFA2 TAFA3 TAFA4 TAFA5 TANK TAP1 TAP2 TAPBP TAPBPL TBK1 TCF7L2 TCHHL1 TEC TEK TFR2 TFRC TG TGFA TGFB1 TGFB2 TGFB3 TGFBR1 TGFBR2 TGFBR3 THBS1 THPO THRA THRB TIE1 TINAGL1 TK2 TKFC TLR1 TLR2 TLR3 TLR4 TLR7 TLR8 TMPRSS6 TMSB10 TMSB15A TMSB15B TMSB4X TMSB4Y TNC TNF TNFAIP3 TNFRSF10A TNFRSF10B TNFRSF10C TNFRSF10D TNFRSF11A TNFRSF11B TNFRSF12A TNFRSF13B TNFRSF13C TNFRSF14 TNFRSF17 TNFRSF18 TNFRSF19 TNFRSF1A TNFRSF1B TNFRSF21 TNFRSF25 TNFRSF4 TNFRSF6B TNFRSF8 TNFRSF9 TNFSF10 TNFSF11 TNFSF12 TNFSF13 TNFSF13B TNFSF14 TNFSF15 TNFSF18 TNFSF4 TNFSF8 TNFSF9 TOR2A TPM2 TPT1 TRAF3 TRH TRHR TRIM22 TRIM27 TRIM5 TRPC4AP TSHB TSHR TSLP TUBB3 TXK TXLNA TYK2 TYMP TYROBP UBR1 UBXN1 UCN UCN2 UCN3 ULBP1 ULBP2 ULBP3 UMODL1 UNC93B1 UTS2 UTS2B VAV1 VAV2 VAV3 VCAM1 VDR VEGFA VEGFB VEGFC VEGFD VGF VIM VIP VIPR1 VIPR2 VTN WFDC2 WFIKKN1 WNT5A XCL1 XCL2 XCR1 ZAP70 ZC3HAV1 ZC3HAV1L ZYX

Column: Table5.DOCX-0-id
Caption: Click here for additional data file
Genes (38): ANK3 ARID4A CCL1 CDC42SE1 CITED2 DLX3 DLX5 ELL2 GAB1 GPC6 H2AC15 H3C10 H3C14 HMBS JCAD KCTD14 LEFTY2 LIMD2 LPAR2 LYN MPPED2 MYO1F NMT2 PABPC1L2A PARD6B PAX3 PDSS1 PGRMC2 PIGA PLAG1 PURG RFESD RTN4R SIX3 SKIDA1 SYNPR SYT9 ZC3H4

Column: Table3.DOCX-0-mRNA_id; Table11.XLSX-Sheet1-id
Caption: Click here for additional data file
Genes (400): ABCA5 ABHD13 ABI3BP ADAM21 ADAM8 ADAMTSL2 ADGRE1 ADGRG1 ADNP AK9 ALG10B AMIGO3 ANK3 ANKRD13C ANKRD35 ANKRD6 APOBEC3H ARHGAP9 ARHGEF5 ARID4A ARMC12 ARSG ART1 ASS1 ATAT1 ATG12 ATP23 BAG1 BBX BCAN BLID BROX C12orf60 C18orf54 C1QTNF3 C2CD3 CACHD1 CACNA1C CACNA1G CAPS CARD8 CATSPER3 CCDC102B CCDC110 CCDC171 CCK CCL1 CCL26 CCL28 CCNO CD27 CD300LF CD37 CD9 CDC42SE1 CDC6 CDH12 CDH24 CDO1 CEP126 CFAP221 CFAP53 CFAP95 CHD5 CILP2 CITED2 CNN2 CNTNAP4 COL9A1 COLGALT2 CPLANE2 CPNE2 CPTP CRHBP CRHR2 CSH2 CT47B1 CTRB1 CUBN CXCR5 CXXC4 DCN DDA1 DENND10 DENND2C DGLUCY DLGAP5 DLX3 DLX5 DNAI4 DNAJB13 DNM1L DOCK5 DOT1L DRC7 EEF1A2 EFCAB5 EFCAB7 ELAPOR2 ELL2 ERMN ERVMER34-1 EVI2B EVX2 EXOC3L1 FAXDC2 FCN3 FGF22 FGF9 FGFBP3 FMOD FNDC7 FOXF2 FOXP4 FUT7 GAB1 GALNT15 GBP2 GCDH GDF9 GIPC2 GJC3 GLCE GPC6 GRIN3A GRK4 H1-10 H2AC15 H3C10 H3C14 H4C14 HEPACAM HERC1 HESX1 HIGD2A HMBS HOMEZ HOXA5 HOXD9 HROB HSPA2 HTR3D HVCN1 IFT70A IL17RC IL2RG IL7R INTS2 INTS8 ISM1 ITK ITPRIPL2 JCAD KAT2B KCNH3 KCNJ14 KCNK17 KCNV2 KCTD14 KCTD15 KCTD7 KIF21A KLHL10 KLHL27 KMT2A KRABD5 KRTAP10-2 KRTAP10-9 KRTAP19-5 KRTAP29-1 KRTCAP3 LANCL3 LAT LCA5 LCE1D LEF1 LEFTY2 LENG1 LIMD2 LIN7A LIPT2 LMBRD1 LMO2 LOXL3 LOXL4 LPAR2 LRFN5 LRP2BP LRRIQ4 LRRTM2 LTBP1 LYN LZTS3 MAT1A MAVS MC5R MED12L MED13L MIEF2 MIS18A MOGAT2 MPPED2 MRPL19 MT1H MT1X MUCL3 MYEOV MYL3 MYO1F NARS2 NCAPH NEXMIF NMT2 NOG NOS1AP NPIPA2 NRXN1 NTNG2 NUTM2G OGDHL OR10A5 OR52B4 PABPC1L2A PABPC3 PAMR1 PARD6B PARVG PATE3 PATL2 PAX1 PAX3 PAX7 PCDH8 PDSS1 PEF1 PGRMC2 PHF10 PIGA PJA1 PLAG1 PLCB2 PLCB4 PLCD3 PLCD4 PLGLB1 PLGLB2 PLSCR3 PNPLA5 POGLUT3 POLR3F POT1 PPP1R3G PREPL PRIM1 PSMG2 PTBP3 PTCRA PTGIS PTPRH PURG PYGL RAB40AL RADX RANBP17 RAVER1 RBP4 RCVRN REEP2 RFESD RIPPLY2 RND2 RNF175 RPP25 RPUSD4 RRAGD RSPO4 RTL3 RTN4R RUMY3 RUNDC1 RXYLT1 S100A13 SAP25 SCGB1D4 SCIMP SCNN1A SERHL2 SETMAR SHANK2 SHBG SI SIGLEC7 SIRPB2 SIT1 SIX3 SKIDA1 SLC17A8 SLC34A2 SLC38A10 SLC5A11 SLF2 SMARCA2 SNAI3 SP4 SPECC1 SPECC1L SPEN SPINK2 SPMIP2 SPOPL STAG2 STEAP2 STON1-GTF2A1L SYNPR SYT17 SYT9 TACC3 TAS2R10 TBC1D12 TBC1D19 TBL1Y TBX5 TCF3 TCP11L2 TFAP2D TFDP2 THBS4 TLR9 TMEM106B TMEM53 TMEM59L TMEM67 TNFRSF11B TPPP2 TRAT1 TRIM15 TRIM65 TRIP11 TRMT9B TRPM2 TRPS1 TRPV2 TSC22D1 TSPYL5 TSSK3 TTN TYMP USF3 USP13 USP50 UVSSA VWC2 WDR5B WDSUB1 WFIKKN2 WNT1 WNT4 WRAP53 WWC2 ZBTB20 ZBTB37 ZBTB45 ZC3H4 ZDHHC16 ZFAND4 ZGPAT ZKSCAN1 ZKSCAN4 ZNF154 ZNF214 ZNF215 ZNF24 ZNF253 ZNF257 ZNF337 ZNF395 ZNF396 ZNF438 ZNF491 ZNF493 ZNF497 ZNF503 ZNF527 ZNF563 ZNF565 ZNF581 ZNF610 ZNF627 ZNF658 ZNF671 ZNF679 ZNF708 ZNF711 ZNF717 ZNF81 ZNF816-ZNF321P ZNF850 ZNF98 ZNHIT6 ZSCAN12
